Paper: PMC3623761
Gene lists read by software from the paper's tables and supplementary files (Rummagene). Names were converted to human gene symbols, whatever the organism studied; row order is not kept.

Column: pgen.1003433.s006.xlsx-a_UP_NeuN_peaks-NearestTSS
Caption: We called these ‘down’ and ‘up’ peaks, reflecting the change of H3K4me3 upon aging (**Table S1**)  The up (A) and down (B) H3K4me3 peaks. Numbers of TSS-proximal peaks and genes are different as several peaks can be located near the same gene and vice versa.(XLSX)  Click here for additional data file
Genes (369): ABTB1, ACOT7, ACTA2, ADAMTSL2, ADGRB1, ADGRG1, ADHFE1, ADM, ADRA1B, ADRB1, ADRB3, AGMAT, AGPAT2, AIFM3, ALDOC, ALOX5AP, AMPD3, ANK3, ANKRD24, ANKRD30B, ANKRD33B, ANKRD34C, ANKRD9, ANXA11, APOL2, ARC, ARHGAP32, ARHGAP9, ARHGEF2, ARID5B, ARNT2, ARRDC2, ASPDH, AXIN1, B3GNT8, BAIAP3, BANK1, BANP, BCAN, BCAT2, BNIP3, BRSK2, BSG, BSPRY, BTBD3, BTC, C7orf33, CA4, CA7, CABP1, CACNB4, CALHM2, CALN1, CAMK2A, CAPN2, CAPS2, CCDC69, CCK, CD274, CD7, CDC14B, CDK18, CEBPB, CEBPD, CEMIP, CEP170B, CFAP73, CFAP74, CHRNA1, CHST1, CIMIP5, CIT, CLU, COA6, COL24A1, COL6A1, COX7A1, CPEB1, CPNE9, CRACDL, CSF1, CSRNP1, CTBP2, CTSZ, CX3CL1, CXXC5, CYS1, CYSTM1, DAB2IP, DCLK1, DGKZ, DLC1, DLGAP1, DLGAP3, DMKN, DRP2, E2F6, EFHD2, EHD2, ELAVL2, EPB41, EPOP, ERICH1, ERICH3, ESYT3, EXOC2, EXTL1, F7, FADS6, FAM13A, FAM178B, FAM78A, FBXL16, FFAR4, FOXP4, FOXQ1, FREM3, FREY1, FUT1, FXYD1, GABRD, GADD45B, GALNT2, GALNT9, GLIS1, GNG7, GRAMD1B, GSTM4, GSTO2, H6PD, HAP1, HAPLN4, HEG1, HERC6, HGFAC, HHATL, HIF1AN, HLA-B, HLA-DPB1, HLA-F, HLCS, HRH1, HRK, HSPA1A, HSPB8, HSPH1, HTR1F, HTR2A, HTR4, IFI30, IFIH1, IFIT1, IFNLR1, IGSF9B, IL15RA, IL34, IL6R, IMPA2, IRF9, IRX4, ISG15, ITPKA, JAKMIP3, KALRN, KCNH1, KCNIP3, KCNJ9, KCNK1, KCNN4, KCNS1, KCNT1, KCNT2, KIAA0930, KIAA1549L, KLHDC4, KLRK1, KNDC1, KRTAP19-8, L1CAM, LAMA4, LCNL1, LGI3, LRRK1, LYNX1, LYPD5, LYST, MAB21L2, MACF1, MAGI1, MAMDC2, MAST3, MCAM, MCHR1, METTL24, MGST2, MLXIPL, MOBP, MOGAT1, MTR, MUC17, MVB12A, MX1, MYBBP1A, MYBPC3, MYH14, MYL12B, MYOM2, NAGPA, NCOR2, NEDD4L, NEXN, NFE2L1, NFIC, NIPAL2, NKAIN1, NKX3-1, NLRX1, NOL4L, NPTX1, NPTX2, NR4A1, NTM, OAS3, OCA2, OLFM1, ONECUT2, OPRD1, OR10G7, P2RX7, PAMR1, PARM1, PARP14, PCDH1, PCDHGC5, PCSK1, PDGFRB, PDZRN3, PLCH2, PLEKHA6, PLEKHG5, PLSCR1, PNPLA5, POPDC3, PPIAL4D, PPL, PPP4R4, PPP6R2, PRAG1, PRDM2, PRICKLE2, PRKAG2, PRMT7, PRRX1, PRSS3, PRSS35, PTMA, PTPRM, PYCR1, RAB26, RAB37, RAMP1, RAP1GAP2, RARA, RASA3, RASD1, RASGRP3, RASSF5, RBFOX1, RFLNA, RFTN1, RGN, RGPD5, RGS14, RGS4, RIMBP2, RNASEL, RPH3AL, RSKR, RTN2, RXRA, SBK1, SBNO2, SCHIP1, SCN1B, SCN7A, SCX, SDCBP2, SDR16C5, SEC14L5, SEMA5B, SEPTIN9, SERPINF1, SERTAD1, SERTM1, SH3BP1, SH3PXD2A, SHANK1, SHANK2, SHANK3, SIX4, SLC25A25, SLC29A1, SLC43A1, SLC46A2, SLC47A1, SLC6A7, SMIM19, SNAPC2, SNCG, SNRNP27, SPATA2L, SPATA31A6, SPEG, SPRED2, SPX, SSH3, ST6GALNAC4, ST8SIA5, STAC2, STAT4, SYNJ2, SYNPO, SYNPO2, SYT12, TACC1, TAMALIN, TANC2, TBC1D22A, TEF, TESC, TESPA1, TIAM2, TMEM132C, TMEM233, TMEM242, TNFRSF1A, TNS1, TOPBP1, TRIM14, TRIM66, TRPV2, TSHZ2, TSPAN4, TTC12, TTC39B, TTLL7, TUBA4B, TUBA8, UAP1L1, UBXN10, UCKL1, ULBP3, UNC5A, USP2, VGLL4, VIPR1, VWA7, VXN, WASF2, WDR45B, WSCD2, YJEFN3, ZMAT4, ZNF273, ZNF420, ZNF519, ZNF727, ZNF831, ZNF875

Column: pgen.1003433.s006.xlsx-b_DOWN_NeuN_peaks-NearestTSS
Genes (645): ABR, ACADL, ACTG1, ACTL10, ADAMTS18, ADAMTS7, ADAMTSL1, ADAMTSL3, ADCK2, ADGRG1, AEBP1, AIF1L, AKAP13, ALKAL2, ALOX12B, ANKMY1, ANKRD34B, ANKRD53, ANO2, ANO4, AP1G2, APLN, ARHGAP23, ARHGAP31, ARHGEF17, ARHGEF19, ARHGEF2, ARHGEF26, ARHGEF3, ARHGEF40, ARID3A, ARL5C, ARSD, ART5, ASCL1, ATF3, ATG9B, ATP12A, ATP1B2, ATP2A3, ATP2C2, ATP4A, ATXN7L1, AVPR1A, B3GNT5, B3GNT6, BARX2, BHLHE22, BMPR1B, BMS1, BOK, BST1, C11orf96, C1QTNF8, C2orf81, CACNA1E, CACNA1H, CACNG4, CALY, CAPRIN2, CARD10, CARHSP1, CAV1, CBX2, CBX4, CBX8, CCBE1, CCDC102A, CCDC174, CCDC88C, CD1D, CDC20B, CDC42EP4, CDCA7, CDCA7L, CDH1, CDH23, CDH3, CDKN1C, CECR2, CEP135, CFAP100, CHMP6, CHRNA3, CHRNA5, CHRNB4, CIC, CLDN23, CLDN5, CLIC4, CLMP, CLXN, CMTM3, CMTM8, CNMD, COCH, COL15A1, COL6A1, COLGALT1, COMTD1, COTL1, COX6B2, CPNE2, CPNE7, CRELD2, CRIP3, CRMP1, CRYBG2, CSNK1E, CSRP2, CTF1, CXCL1, CXCL12, CXCR4, CYP26A1, CYP27C1, CYP2J2, DCAF12L1, DCHS1, DCHS2, DDAH2, DDIT4, DDR1, DDX11, DEPDC7, DEUP1, DGUOK, DHH, DLEC1, DLL1, DLL3, DLL4, DLX2, DNAH11, DNAJC22, DNMT3A, DOC2B, DOK1, DOK4, DPYSL3, DRAXIN, DSG2, DUSP9, DYDC2, EBF4, EDARADD, EDN2, EFCAB13, EFNA2, EIF4EBP1, EIF5, ELOVL2, EMILIN2, EMP2, ENPP7, EPB41, EPCAM, EPHA2, EPS8, EPS8L1, ETV2, EVC, EVC2, EZR, F2R, F7, FABP7, FADS2, FAM110A, FANCE, FAT4, FBLIM1, FBLN1, FBN2, FBN3, FCGR2A, FGD3, FGD4, FGF13, FIGNL1, FKBP5, FLT3, FOXE1, FOXI3, FREM2, FRG2C, FRMD3, FRMD4A, FRMD4B, FRZB, FUOM, GALNT10, GAPVD1, GAREM2, GDNF, GJC1, GJD3, GLRA2, GLUL, GMIP, GNAL, GNG4, GNG8, GPR139, GPR153, GPR156, GPR161, GPRC5A, GPRIN2, GRAMD1B, GRB14, GREM1, GRIP2, GRM6, GSTM2, GUCA1B, H1-3, H2AC16, H3C12, H3C7, H4C6, H4C8, HAND2, HAS3, HBQ1, HCN4, HCRTR1, HEPN1, HERC5, HES1, HES3, HES6, HES7, HIF3A, HK2, HMCN1, HMG20B, HMGA2, HNRNPD, HOMER3, HTR7, HVCN1, ID4, IGDCC3, IGDCC4, IGF2BP2, IGF2BP3, IGSF22, IGSF9, IL10RB, IL17RD, IL17REL, IL24, INAFM1, INHBA, INSYN2A, IRAK3, ISLR2, ISM2, ISYNA1, ITGA2, ITPRIPL1, JUP, KANK1, KANK3, KCNAB2, KCNH8, KCNIP2, KCNJ5, KCNK2, KCNN1, KCNQ4, KCTD11, KDELR2, KIRREL1, KLF13, KLHDC8A, KLHL31, KRT19, LAMA1, LAMC3, LARP1, LAYN, LCP1, LDAF1, LENG9, LHFPL3, LIMS2, LIPG, LMO1, LMX1A, LOX, LOXL1, LPAR1, LPAR2, LPL, LRAT, LRATD2, LRP5, LRRC26, LRRC3, LSM3, LTB4R, LYPD3, MAPK15, MARCKSL1, MAST2, MATN3, MC5R, MCF2L, MCUB, MDGA1, MDK, MEF2C, MEX3A, MEX3D, MICALL1, MKRN3, MLLT1, MMP11, MMP15, MMP2, MN1, MPP3, MTFP1, MTRES1, MXRA5, MYD88, MYO10, MYO15B, MYO16, MYO1C, MYO1F, MYO5B, MYOZ3, NAGS, NANS, NAT16, NCKAP5, NDRG2, NECTIN2, NFAM1, NFE2L3, NHERF2, NHSL3, NID1, NINL, NKAIN1, NKAIN3, NKPD1, NMBR, NOL4L, NOTCH3, NPB, NPBWR1, NPNT, NPR1, NPR3, NPY, NR0B1, NRTN, NSG1, NSUN7, NT5DC2, NTSR1, NUAK2, NXN, NXNL2, NYNRIN, OBSCN, OCLN, ODF4, OLFM2, ONECUT1, OPRL1, OR1F1, ORAI1, OSBPL7, OXTR, P2RY1, PABPC3, PAFAH1B3, PALLD, PALM3, PALMD, PAPOLB, PARP4, PARS2, PAWR, PCOLCE, PCOLCE2, PCSK5, PDE10A, PDE9A, PDZRN3, PENK, PFN3, PHC2, PKN1, PLAC8, PLCE1, PLEKHA7, PLEKHG2, PLEKHG5, PLEKHO2, PLIN2, PLP2, PLPP2, PLPP4, PLPPR1, PLVAP, PLXNA3, PLXNB1, PNPLA3, POU3F2, POU3F4, PPIC, PPP1R14B, PPP1R18, PRDM8, PRICKLE2, PRKD3, PRKX, PRLR, PROK2, PROKR1, PROKR2, PROM1, PRSS12, PRX, PSD2, PSD3, PSTPIP2, PTGER4, PTGIS, PTP4A3, PTPRU, PXDN, PYDC1, PYGO1, RAB20, RAB34, RAB3B, RABAC1, RAI14, RASEF, RASGEF1C, RASGRP2, RASSF2, RESP18, REST, REX1BD, RGS20, RHOC, RHOU, RIN2, RIPPLY3, RNF135, RNF152, RNF17, RNF182, RNF34, ROBO1, ROBO3, ROR2, RPL19, RPRM, RSPH9, RTN4RL2, SAPCD2, SCAND3, SCARF2, SCIN, SCUBE3, SCYL1, SDC1, SEMA3F, SEMA4G, SEMA6A, SFRP4, SFT2D2, SH2B2, SH2D4A, SH3BP2, SH3BP4, SH3PXD2B, SHANK2, SHF, SHISA2, SHISAL2A, SHROOM4, SIGIRR, SIPA1, SLA, SLC16A11, SLC16A12, SLC16A8, SLC1A3, SLC1A5, SLC22A3, SLC24A3, SLC27A3, SLC2A10, SLC35D3, SLC35F2, SLC43A3, SLC45A3, SLC5A2, SLC5A7, SLC6A12, SLCO5A1, SMAD2, SMARCD2, SMARCD3, SMIM12, SMOC1, SMOC2, SMTN, SMTNL2, SNAI2, SNTB1, SNTG2, SNX22, SOCS3, SOWAHC, SOWAHD, SOX11, SOX4, SOX9, SPAG5, SPINT1, SPMIP8, SPON1, SPON2, SPSB4, SRGAP1, SST, ST8SIA2, STAC, STAG3, STC1, STK32B, STON1-GTF2A1L, SYCE1L, SYCP2, SYN3, SYNE2, SYT17, SYT7, TACSTD2, TAGLN2, TAL2, TBX6, TBXA2R, TCN2, TEKT2, TET3, TFR2, TGFA, TGFBR1, TGIF1, TIAM2, TIMP2, TMC2, TMC3, TMCC3, TMEM102, TMEM123, TMEM125, TMEM18, TMEM200A, TMEM200B, TMSB15A, TNFAIP3, TNFRSF18, TNNC2, TNNI3, TP53INP1, TRADD, TRAF4, TRH, TRIL, TRIM14, TRIM28, TRIM36, TRIM58, TRIM59, TRIM67, TRIM7, TRIM71, TRIOBP, TRPM6, TSKU, TSPAN11, TSPAN18, TSPAN2, TSPAN4, TSPO, TUBB2B, TUBGCP2, TXNIP, UACA, ULBP1, UNKL, USP3, UTP14A, VANGL2, VASH2, VAV2, VCAN, VGLL3, VIM, VRK2, VWCE, WNT11, WNT4, WNT7B, WNT9A, WTIP, XKR5, YBEY, YBX2, YES1, ZBTB20, ZBTB46, ZC3HAV1L, ZFP3, ZFP36L2, ZFP69, ZFYVE28, ZNF12, ZNF213, ZNF251, ZNF300, ZNF311, ZNF518B, ZNF540, ZNF578, ZNF765, ZNF813, ZNF878, ZNF90, ZNF91, ZNF99, ZYG11A

Column: pgen.1003433.s008.xls-Alternative_Splicing-UP-DOWN
Caption: gene that is responsible for an autosomal recessive form of motor neuron disease [27] (**Table S3**)  Genes with H3K4me3 regulation at alternative promoters (spaced up to 100 kb apart).(XLS)  Click here for additional data file
Genes (25): ADGRG1, ARHGEF2, ATG9B, BCAN, CABP1, COL6A1, DGKZ, DPYSL3, EPB41, EPS8L1, GRAMD1B, LOXL3, MCF2L, MID2, MYO1C, NKAIN1, NOL4L, NOTCH3, PLEKHA7, PLEKHG5, SEPTIN9, SHANK2, SMTN, TSPAN4, WNT7B
